Source: Rummagene, which extracts columns of genes from supplementary tables. Genes are given as human symbols even where the study used another organism, and not in the table's order.

Genes (81): CD8A, PHF10, KLRK1, ASF1A, EOMES, DDX50, SLC25A12, MMP12, RORA, GIMAP5, GZMA, PPP2R5C, SH2D1A, ANP32B, KLRD1, SKAP1, APOL3, NKG7, LRBA, KLRC4, CD96, TRAT1, RUNX3, CD3D, TNFRSF18, SEC24C, CCL3L1, PRKCQ, TRA, CD3G, CD28, APBA2, LRRC42, CD72, YME1L1, DUSP2, FGFBP2, ITM2A, NAP1L4, MARCO, GOLGA8A, KLRF1, SIGIRR, CTSW, NCOR2, ST8SIA4, L1CAM, CD2, ATF2, CD6, FRYL, LCK, LIPA, PLEK, NCALD, LRP1, CD3E, CLEC5A, RPA1, ZBTB16, PTGIR, UBE2L3, BATF, MS4A6A, BORA, STAB1, NUP107, GNLY, ITGA4, FOXP3, PELO, MRC1, KLRB1, BCL11B, KLRC3, PRSS23, MNDA, GZMH, FAM111A, ICOS, SRSF10
Column: JCMM-24-12176-s001.txt--Metagene
Caption: in the original article. 10 Somatic mutation profile of these patients was obtained from **supplementary materials**  Supplementary Material  Click here for additional data file

Paper: PMC7579712
